Source: Rummagene, which extracts columns of genes from supplementary tables. Genes are given as human symbols even where the study used another organism, and not in the table's order.

Genes (25): PLK2, RAB5B, NCAM1, NOVA1, MRTFA, GATB, SLC24A2, SP4, FBXO3, ZMIZ2, STOX1, BRWD1, MAGI2, ARFGEF2, SLC39A8, IQCN, TNRC6A, NT5DC4, CABP1, CCDC6, MAP3K3, MITF, LONRF2, CACNA1E, BCL11A
Column: v1.xml-TABLE_2-A1_A2

Genes (36): CABP1, SLC20A1, RAB5B, SP4, MITF, ZMIZ2, BCL11A, ELAVL2, CSE1L, SLC24A2, STRADA, NOVA1, KIFBP, PPA2, MPO, IQCN, CCDC6, CACNA1E, SERPING1, MAGI2, MRTFA, GAPT, SLC5A11, PSMG1, ZSWIM6, HMGN1, FBXO3, FAM184B, LONRF2, PTPA, NCAM1, KDELR3, ERCC4, SLC39A8, GATB, TCEA3
Column: v1.xml-TABLE_2-Nearest_Gene

Paper: PMC11681332
